Gene lists read by software from the paper's tables and supplementary files (Rummagene). Names were converted to human gene symbols, whatever the organism studied; row order is not kept.

Genes (393): BRD2 PIK3CG KCNN1 TYMS CSF1R IMPDH2 AURKA HTR3A OPRL1 NQO1 PDE7A GPBAR1 ADRA2C HRH4 KCNE1 FGR MKNK2 AGTR2 GLA PRKCE FNTA PSEN2 KDM1A TAAR1 MAPK1 SFRP1 KCNJ11 CYP2D6 CACNA1G PRKCD CHRNA4 SPHK2 PAM MAPK14 BRD4 PRKDC MMP1 S1PR3 DPP8 NPY1R CYP17A1 CHRM2 KCNK3 PRKCB PNP PRCP CHRM4 RBBP9 GCGR TACR3 PRKCA EBP BACE2 CA4 PKN2 GAA AAK1 JAK2 CFD EPHX2 PDE1C PRMT6 METAP1 HSD17B2 GNRHR PABPC1 IL18 HTR1F SLC16A1 UTS2R CLK1 CAMK2G PREP TACR2 HTR2B HMGCR BCHE ITGA2B OPRK1 KDR CYP51A1 ADRA1A IDO1 BAZ2A SLC6A3 CMA1 CDK9 ESR2 CA12 IGF1R CHRM1 ADORA3 HTR1B NOS1 EGFR ROCK2 GANAB CA13 SOAT1 PTK2 FRK PIK3CD SLC18A2 TLR4 ALK MTOR MKNK1 CBX7 CBX8 OGFRL1 ZAP70 CAPN1 GANC NPY5R KCNK2 NR3C2 HSD11B1 TGFBR1 LRRK2 BLK SLC6A4 MMP2 ADRB2 CCR2 HTR1D P2RX7 CTSG SLC47A2 MAP3K11 CTSL ADCY1 HTR1A GLB1 ADRA2B CCR1 CA1 PDE9A HDAC6 CTSB SI BAZ2B SRC CHRNB4 PER2 CREBBP HIF1A PHKG1 KCNJ1 PTGS2 NR1I2 CDK2 ABCB1 JAK1 MDM4 SLC18A3 PDE8B CHRM3 ABCC9 HSD11B2 SCD TERT CCNE2 SLC27A1 TRPA1 KCNN3 MDM2 PDGFRB BMP2K TTL PIK3CA CDK1 GBA2 HCK PRMT1 H1-0 DPP9 TBXA2R HDAC8 NTSR1 SCN5A TYK2 TNF PTGES KIT ADRB3 CAMK2A PKN1 CDK7 CETP NTRK1 SLC2A1 PGGT1B LTA4H NFKBIA FLT1 HRH1 LCK DRD1 PGR F3 KCNH2 PRKCG MAP3K12 CA2 ITK ADORA2A UGCG PDE2A MAPK9 SHH TRPV1 OGA RET SRPK1 DUSP3 CTSD CTSS TNNC1 IKBKE CTSK MARK2 HDAC2 CA14 ADRB1 CYP2C19 NR1H4 SCN10A PRKCQ GRK7 AMD1 CDC7 FUCA2 AKR1C3 MMP3 CHRNA7 SYK MGAM CCR3 AURKB XIAP POLB CDK4 ALOX5AP CHKA AR KCNA5 ADRA2A AKT1 MTAP HTR2A F2 OPRM1 MAP3K9 YES1 CCNE1 CYP11B1 FLT3 HDAC1 MAPK8 PRMT8 HTR7 PRKCH AGL ADRA1B ALOX12 NMT1 PIM1 BMX STK4 MAOA ESR1 JAK3 DYRK1A DRD5 MAPK11 SLC6A2 GCK CAMK1 FYN SSTR3 HLA-DRB1 CHEK2 PDPK1 CA3 CYP11B2 DRD2 PYGM DDOST CASR PDGFRA HTR2C FGFR1 HSP90AB1 CYP2C9 PYGL PDE5A CCKBR ELANE CA5B CHRNA5 CDK5R1 ACE CAMK2D GAK CYP19A1 MAP3K10 ROS1 CA6 MAP3K14 SPHK1 CDC25A BACE1 AGTR1 SIGMAR1 FKBP1A GBA1 SLC22A2 IRAK4 LYN VHL CA9 BIRC2 NAMPT HCRTR2 DRD4 F2R ADRA1D MCHR1 MTNR1B PSENEN PTGER1 PIM2 NR5A1 METAP2 F10 CA7 CASP1 ICMT TRPV3 CHRNA3 IL1B PSMB5 MTNR1A ATAD2 CHRNB3 F2RL1 ADA GRIN2B ABL1 PDE11A HTR4 DPP7 PIK3CB HTR6 SCARB1 HCRTR1 MAP2K1 FAP PIM3 CTSV PDE10A CHEK1 PDE4B AURKC GRM5 FUCA1 PLK4 RPS6KB1 SLC47A1 CXCR3 OPRD1 PARP1 MET HSD17B7 ACVRL1 OXTR VDR CNR2 KCNN2 LIPE GHSR ALOX5 TK1 MMP9 CSK PNMT PRLHR TOP2A DRD3 CBX4 SLC6A9 GRIN1 IDH1
Column: Table2.XLSX-Sheet1-Unnamed_8
Caption: Click here for additional data file

Genes (65): TLR4 IL1B TNF CYP19A1 CYP51A1 EGFR MAPK14 IGF1R PARP1 PTGS2 AKR1C3 MET LYN PIK3CA PDGFRB CCNE2 CBX8 MAP3K10 PTK2 BAZ2A CTSB HSD11B1 ADRB2 MMP9 ALOX5 CYP2C9 ACE FGFR1 GBA2 NR1I2 MAPK8 MAPK9 F3 SYK AKT1 SRC IL18 MAP3K12 PRKCA SCD CASP1 CCNE1 ESR1 PER2 SLC18A2 CDK2 SLC22A2 NFKBIA MDM2 CLK1 MMP2 PTGES SLC2A1 ROS1 MAPK1 NOS1 CA2 CDK7 MMP1 ROCK2 CYP2C19 HSD11B2 ADORA2A CAPN1 XIAP
Column: Table4.XLSX-Sheet1-Unnamed_0; Table5.XLSX-Sheet1-Unnamed_1
Caption: Click here for additional data file

Genes (55): PARP1 CYP19A1 F3 AKR1C3 IL1B MMP1 HSD11B2 SLC2A1 IGF1R PIK3CA GBA2 NR1I2 MAPK9 CYP2C19 TLR4 ROS1 LYN BAZ2A MMP2 SCD PTGES MAP3K10 FGFR1 CCNE2 MMP9 PRKCA ADRB2 CTSB ACE NFKBIA PDGFRB CASP1 CBX8 IL18 CDK2 SYK AKT1 ROCK2 MAP3K12 MAPK8 XIAP SRC CAPN1 HSD11B1 ESR1 CCNE1 MAPK14 MDM2 PTK2 TNF PTGS2 NOS1 ALOX5 EGFR MET
Column: Table6.XLSX-Sheet1-Unnamed_0
Caption: Click here for additional data file

Genes (58): HSD11B1 ESR1 ALOX5 SLC2A1 PTGES CDK2 LYN F3 PER2 EGFR XIAP SCD PTK2 MET ROCK2 CDK7 CYP51A1 MMP1 MAPK8 PARP1 PIK3CA CCNE1 CBX8 SLC22A2 PTGS2 MAPK14 HSD11B2 PRKCA PDGFRB NFKBIA MAPK1 CCNE2 MAPK9 CASP1 CYP19A1 SYK ADRB2 ACE TNF AKR1C3 MDM2 MMP2 MMP9 CA2 SRC CYP2C9 CAPN1 TLR4 IL18 IL1B IGF1R ADORA2A AKT1 CTSB CYP2C19 NR1I2 FGFR1 MAP3K10
Column: Table6.XLSX-Sheet1-Unnamed_1
Caption: Click here for additional data file

Genes (20): PIK3CA XIAP PTGS2 AKT1 PARP1 PTK2 MAPK8 IGF1R MMP9 EGFR MMP2 TNF IL1B ESR1 SRC MDM2 MAPK14 TLR4 MAPK1 NFKBIA
Column: Table9.XLSX-Sheet1-Unnamed_0
Caption: Click here for additional data file

Genes (1875): PDILT BPNT2 UGT1A10 VEGFA CABIN1 H4C5 CCN1 PDIA6 PSMB4 UTP18 MMGT1 CDCA5 LPL HSP90AA1 PLA2G2A HSPB8 IRF7 RNF19B NIPAL1 ANKS1A DNAJB1 MAOB NXPE4 IFITM2 TSC22D3 SLC35C1 TSLIG1 ALG3 TSLIG3C NFKB2 MRPS14 EDEM1 ORC6 ANKZF1 CCNG1 CLIP3 BTF3 FBXO44 WBP2NL SPATA2 TUG1 RUNDC3B CIDEC VPS52 SLC33A1 NGRN ACOXL VMA12 FZD9 MMP9 PAXIP1 CTSC RPS6KA4 GTF3C5 CSRNP3 SGK1 SMG5 SLC36A4 HOXC5 ROCK2 ASNS NOS1 DUSP5 CXCL3 RCBTB2 TSNAX PTGDR2 PAIP2 LEAP2 ABCG2 GLUL CNEP1R1 FABP5 ATG4A ALKBH7 AQR COPZ1 IFT20 URB1 ECSIT USP8 CDC6 S100A8 POU2F1 CTNNBL1 IKBKB FZD4 B3GALT4 SPCS1 INHBE NDUFS4 MRPL10 SLC25A18 UGT2B7 KIAA0513 DNAAF5 CD163 ABCC6 TGFBR2 BDKRB2 DNAJB13 TMEM192 CEP19 ADAM15 CENPX NDUFV3 RGS16 PGAP3 FGFR1OP2 ARL8A ZNF232 ANGEL2 NR4A2 PPDPF SLC68A1 HSBP1 KIAA1143 RAB11B EMC6 NOXA1 GLYCTK ARL6IP4 MAP2K5 KCNK15 MIF4GD ERH OTUD7B SLC7A3 CASP6 SERPINA1 SHPRH NR1I3 DNAJC8 STAR PAK1 STMN4 TRIM34 HSD11B1 SOD2 CCNA2 TMEM170A CD9 SPX DNAJB9 OXNAD1 IL1RN GSPT2 GSKIP CCL4 ALB ETFB INO80 LCMT1 ACAD8 OGG1 UTP3 ADTRP SAT1 TBC1D10B FAAH PPARA PITRM1 CIAO3 WEE1 ABCA8 IKBKG NATD1 CWC25 PLCL1 TRIM32 ABCC4 TMCO1 AKIRIN1 AOX1 SLC35E4 APOL6 KANSL2 GADD45G ZNF266 PIGF RFC4 ZNF273 MARCHF5 CLTA COX7C SMARCB1 ISCU CXCL1 SLC22A8 PCK1 LY96 GPR20 VWA1 TAT TRUB1 EMC9 NFAT5 RPL32 PRKCA BCL7B PRKAG2 FABP4 RUNDC3A G0S2 YTHDC2 RCC1L NAP1L1 GBA2 MICALL2 RHEBL1 AGMO PPP1R7 ACOT11 PPM1M TMEM97 ANKS6 FZD5 GMPR2 MORN1 VLDLR HSPA5 ZXDC ST6GAL1 APAF1 RASL11A TMEM258 VDAC3 GOT1 SLC2A9 COL3A1 LY75 GRB10 SMCR8 ARMC10 ID3 NOS3 ADORA2A KARS1 KNG1 PON2 IFI35 MAPK8IP3 MRPL53 PDCD4 CARD10 CLK1 SOD1 FAM114A2 ACOT12 PPARGC1A ATE1 FADS2 CFAP20 INTS3 USP28 KRT8 GRPEL1 NUDT16 ASIC3 MXD1 PFDN1 FBXW11 GAPDH SLC37A3 PDSS2 MAP7D1 TMEM179B BCL2L11 MRPL48 UGT1A9 RTL8A MICOS10 CLEC4A PSMA1 TBC1D13 PDE4C ABL2 GDF15 TBX3 PRKCI PLK3 AKIP1 GADD45A F3 ZFYVE19 SASH3 MRPS34 BCL2L1 DDX11 HSD3B2 PLA2G4C ZDHHC3 GORASP2 CD40 MMP1 MRPL34 TMCC2 RASSF1 CC2D1A CUL4B SEC16A CHMP4B DECR1 EIF1AX EIF4G1 CCNYL1 ULBP2 INVS SCLT1 TEP1 TOMM22 SSTR5 UBAP1L EMC3 COX10 EFR3A CYB561 ZBED1 BDKRB1 ZSWIM3 MRPL16 HSF1 WAPL SZRD1 TAOK2 EIF2A SACM1L ACE EIF1AD CEP131 FBH1 OASL HNF4A SSU72 GSR MED4 SPPL3 MMP12 ZFP42 RASL10B FBLN1 ACHE NEK1 LEP CCDC117 WDR48 ANKRD13B MRPL45 GSTA5 ABCC2 DOK6 OTUD3 MAPK1 CYP1A2 HSD11B2 SLC10A6 BCAS4 ARAF HGH1 PPFIA1 EGFLAM ATF4 SCML1 ZNF277 GSK3B CRP COQ8B ZYG11B PHGDH MAEA STIM2 AKR1C3 MBOAT7 ALOX5 NBN NOL7 HPS5 ZC3HAV1L TIMP1 GLS H2BC14 BICRAL UVSSA ATP5PF DNAAF1 DNAL1 RASA1 MRM2 ALAS1 CTSB MRPS11 CFLAR TTR FAM76A NOMO1 GSTT1 RB1 RIGI AKR1C2 GPD1 VSIG4 CBARP APOOL FANCL NCOA2 CCND3 COA7 HSPBP1 TRAF2 ATXN2 SCUBE3 GLP2R ATXN7L1 APIP SLC41A3 FAM151B OSTC SERPINE1 GSTA3 NIT1 H3C4 MAN2A2 DPM2 SLC22A7 FASN TMEM245 EFTUD2 XPO6 NFKB1 ORM1 DOLK HSP90B1 RPS18 CCDC28A LYSMD1 TRAPPC9 LCE1D CCDC51 ASL H4C12 SLX1A VRK3 SKP2 LDHA CDK2 JMJD8 SQSTM1 KLHL24 DERL2 AGO2 KLC2 PHOSPHO2 EIF2B5 NMB ERO1A SHMT1 TXNIP COPS4 PPP1R15A ARRDC3 YWHAB IFI44 ACVR1B CDO1 EYA2 ISYNA1 MRPL27 SMAD1 COQ9 GRINA RHOB TCF7L2 GCLC IL1B FADS1 ACY3 DHRS11 FOXO3 LY6E KLHDC9 XDH PMPCA EDN1 ISG15 SLC35E2B RPL39L CEP164 PSMD9 CTU2 ROM1 EARS2 KIRREL3 PPFIBP1 UGT1A8 ZNF689 CITED2 NUDT3 SLC16A13 PPARG NRAS CHID1 ZNF281 MRPS22 CA2 SFXN4 TAB3 RNFT2 MNDA PPP4R4 CCNB2 DCAF11 RPS6 DNAJC5B MTX2 SAC3D1 SNAPC4 WNT8A THYN1 KLHDC4 USP42 GCLM PRPSAP1 PLAGL1 GJB1 ZBTB24 SNX27 DOK5 PEX19 ZFTRAF1 NUMBL CXCL8 ZNF414 ICOSLG SNAPC5 ZNF544 CCNB1 MAF1 UQCR11 PLXNA1 AQP2 CD44 KRT18 ZNF22 TNF MAML1 HOXD4 EN1 NCOA3 SERINC3 LIFR PLAAT4 SYCE2 STAT1 KLHL25 MED12 CCNF CCN2 MMP8 MDGA1 ENPP1 SNX13 PRPSAP2 SARS1 SCRIB MRPS7 VIPAS39 FNBP1 ABCC1 PSMF1 ORC3 POLR2I PSG5 ZCCHC8 MFN1 STX6 LIN37 EXOC8 MRPL51 MRPS30 MYDGF TFAP2E TGS1 STIP1 DHDDS ATP5F1D AP3S1 COQ5 FICD FNDC3B H3C7 BLOC1S3 SLC22A5 PLAT PDCL KRT34 COLEC11 CCL2 RFESD NUFIP2 LSM14A RASSF2 PYGO2 CCDC107 WDR74 DDIT4 SCGN TSC22D2 GYG2 SCO1 SLC2A14 NSUN5 CHUK RTF1 M1AP ENO1 CNPY4 MRO STS XPO7 TP53 FEN1 AQP1 PLEKHM1 ENTR1 PRRC2B MAPK3 SFI1 GOLGA7 MAPK13 CCDC120 RPL13 RNF167 KIF20A ALPL UEVLD SDHC LMBR1L FHIP1B MAP7D3 RNASE6 KATNBL1 ATP2A2 MET APLNR SORD FDXR NHLRC3 DDX19B TMEM171 ATP5PD PCSK9 AGGF1 CASP2 TIPE2 EFEMP1 FOS SERPINA10 FBXW2 CXCL2 FAS CRY1 PLPP6 ELMO2 PALB2 KCTD17 AGO3 B3GALNT2 ADRB2 ADCK2 CYP51A1 VPS11 UMOD GTF3C6 TFCP2 ME1 DHX38 ZNF697 HSPB1 POLE3 GBP1 RANBP1 NFX1 UCP2 TUBB4B IFIT1 IMMT TMEM60 ELMOD2 GPX1 GNPDA2 CLEC6A EXOC1 EEFSEC CXCL10 SOCS6 HOOK1 RABL3 MRPL41 CLGN HOMER3 POGZ SLC41A1 B3GNT9 ASB7 ARID4A DHCR24 ZNF57 REN SLC38A2 MRPS5 UACA FAM120B NR1I2 PNPLA2 AREG METTL23 RMND1 TAF11 CYP2B6 TAPBPL CDH1 NICN1 ESD ACBD7 ITIH4 CSRNP2 ISG20L2 BRPF1 LITAF WDR19 UBE2O UBE2D4 ST3GAL5 POMGNT2 IL33R CADPS2 MARCO TBC1D2B VCAM1 H4C2 SAT2 ZMYM6 TAF3 SLC2A2 STARD7 LEMD2 NTS RRAGC KRAS ZNF518A ALDOC LHFPL6 MPPE1 DCAF13 RDH14 FOSL1 GBP3 FN1 ACTRT3 ALPK1 CSTF3 RASA4 SLC23A2 NOS2 SLC6A17 EIF5 CXCL14 EPHX1 POLR2H TUBD1 NEK9 FAM120A BBOF1 ORMDL1 MECR ZBED8 TLR4 DDI2 RAP2B CYP2C9 MOCS3 RPA2 PATL1 TP53BP2 PROCR CMPK1 TASOR RANGRF VPS36 MAPK9 HARS1 TSPEAR SENP8 MRPL35 GSTM2 LDLR RELA ARHGAP20 XIAP GTF2A1 BTBD7 SLC22A9 TMEM59 SOCS3 IFIH1 TRAPPC2 CAPRIN2 TRIM26 TGFB1 MAP4K4 ANAPC16 TRIM62 LSM7 GTSE1 MEI1 TMEM230 LEPR ZGPAT PDLIM1 SAP30BP MARCHF1 NR6A1 TFRC FAM110A SERPINA4 RIC8A TM2D2 MOCS2 NOSIP WWC3 CYB5R4 FZD7 DRAM2 ACTR6 AKR1C4 AKT1 LIPC GRAMD2B HMCN2 TSPYL1 TIMP2 CLDND2 ZMYM2 MAP2K3 TRIB3 IQCK SCARA5 KPTN CD99 TIGAR TBCEL ZNF473 MEAF6 SLC3A2 FCHO2 GPM6B HOXB13 BCL2 PKM ZBTB44 FAN1 NAP1L4 FDFT1 SUPV3L1 PTPRF RHOV AZIN2 LGMN THOC7 R3HDM4 SFMBT1 PRPS1L1 TRPC4AP OSBPL9 C2CD2 ATP5ME BTG4 APPBP2 CLPP ALDH16A1 THAP3 VPS28 GDF6 SH2D3A PUS3 STX11 SLC38A7 PRKRA RPL38 CBS PLAC8L1 UBC SLC37A1 IBTK CIAO2A FGFR1 UNC50 CEBPB EPN3 ATG101 ABLIM2 TREM1 CDCA2 ZNF124 STC1 LYG1 TGFB2 NAA50 DNAJB6 TMIGD1 CPT1A BRCA1 AIFM1 SYCP1 GORASP1 SYNJ2BP APC MORC2 HSDL2 RABEPK VARS2 HMOX1 HMGN1 FCF1 EID3 CDK14 APOO PRKACB UTP11 WASF1 ANKRD36B IL18 FOSL2 SREBF1 OAS1 ATP6V1F FEM1A CELF2 POLA1 SLC23A1 CASP8 BCL2A1 SLC19A1 IL12B PPP1R14B DERL1 SERPINF2 MACO1 GCOM1 EDEM3 COA3 HAVCR1 SMAD7 ACIN1 SMIM7 MRPL52 PGGHG TBC1D22B DDX23 GEMIN8 CTNNB1 NR2F2 SUCLG1 DYM KCTD8 ZNF200 CALCA ACTN1 GSTP1 UPP1 MGLL BTG2 SURF4 CSF2 CDK6 PCK2 DNAJB7 ZNF337 CD36 CEP170B ZMAT5 LDAF1 PDCD10 ZNHIT3 ROGDI SLC30A5 ABRACL SCD SERPINE2 FBXO15 DEXI MED26 TFPI2 ACP6 TPX2 ATP8B1 RHOT2 OTC ACTR10 ANKRD24 ACKR3 NOB1 BMP6 RPUSD4 TRIB1 TXN CDCA7 ABHD17C RBM45 KATNIP TUBA3C DCXR CRLF3 ACACA TRIP10 MTHFD2L IL18BP MRPL22 ABCB11 GSTM3 STAT4 UPF3A CD83 RHBDD1 EYA3 SRPRB HERC5 DLG1 FMO1 SMS COQ8A ENC1 IFNG CD59 GPN1 HBP1 HMGCS1 USP39 DRC3 SLC22A11 TNK2 TFF3 SERTAD3 TF ANAPC10 MTMR9 WDR44 PTK2B TRIAP1 SYK SLC38A12 MKI67 KANSL3 DOLPP1 PUS7 NR3C1 PER1 COX16 ECE1 CWF19L1 ARPC5 TTI1 TEK SLC66A2 ANAPC11 CNPY3 HCAR3 SBSPON NUP43 ANKRD16 NPFF LCORL MTMR12 MED6 EXT2 HNF4G PTGES PAWR MRPL9 CPSF6 IL18RAP CLBA1 GSN EIF2B1 TXNRD1 UGT1A1 XRCC1 DNAH2 NCBP2 CPTP CNPPD1 PDK4 MDM2 TTC14 STAT5B POLE4 RTN2 APCS ZEB1 ARHGAP39 BRF2 RPS14 CHAF1B ASPRV1 TBC1D17 MAP3K10 MXRA5 A2M FDX2 MX1 ZNF70 SNIP1 IL6 CSTF2 NFKBIZ TSKS EGFR TNFRSF12A GHDC PANX1 TEX10 TNIP2 ATP5F1E INHBB RHOA FBXO4 HDDC3 BAK1 PLA2G12B EPS8 TUBA1A TIMM21 CCL3 WDR90 PUM2 OSER1 JUN HERC6 ELOVL2 BACH1 RACK1 MARCKS PPY DTYMK MYPN POMT1 RPL7L1 GDAP1L1 MYG1 CNTNAP4 ASB6 CYP2C8 OCLN HSH2D TRAPPC10 TGFB3 IL1R1 RILPL1 IL13RA1 AFM MPO TIMMDC1 NPIPA1 SLC22A4 UBXN6 IL10 TMEM147 DCAKD ZZEF1 HSDL1 CHD2 COL21A1 TMED2 SOCS7 LRRC23 DHFR IFITM3 UBXN1 FLRT2 ABI2 YOD1 DDR1 CD55 RPS6KL1 TUBB3 IARS2 ZNF222 BBS1 GPRC5D ATP5MF IL4 COPS5 MUL1 EIF1 ENTPD6 RBM3 NLRP3 BAIAP2L2 TUBGCP5 PIK3CA IL2 TFDP1 CCDC47 SLC26A6 TMEM50A STYX NINJ2 ZFAND2A CHRD SLC2A1 MAPK8 TUBE1 ARHGEF2 NR2F1 IL5 NAA38 IL11RA E2F1 HBB NFKBIA S100A9 CREBRF POR NRSN2 H3-3A NFIL3 ABCC3 TNFSF10 DHRS7B DBF4B SLC16A3 ZNF189 ZBTB11 UBA52 ULK3 BRAP MOSPD3 CLPTM1L TIMM22 BID RPL26L1 C1D ITGAM PON1 SBF1 LXN SEPSECS IL17A SLC22A12 ANKRD11 PSMG2 ATP5F1A PRDX2 GDAP2 KCTD10 SLX4 RGS4 SSH3 PRDM4 LYN MFF THAP11 MCRS1 IGF1R GSTM1 PEX16 PPP1CA APLN TMEM115 DFFB NOL11 MAP3K12 CYP1B1 CHMP1A CCDC137 AAMP MED22 BEST1 SRXN1 GJA1 COX14 CYCS ADIPOQ TRAF3IP3 TMEM107 GPR32 ZWINT ABCB4 TMEM185B EDNRB MTRF1 THBD PMAIP1 ZNHIT6 SLC22A2 MCAT LCN2 POMC SDHD ELP5 TSC22D1 CEP63 APOA1 RER1 SCAMP4 TNFRSF1A CHL1 PYCARD AGER CCND1 VCL SARS2 SNX2 ASPH TIGD2 EIF5A2 PPP4R1 FANCM MED14 PYROXD1 PLIN2 GPATCH11 S1PR1 U2SURP BTG1 DRAP1 D2HGDH TAF1A PIK3R1 MAPDA ISG20 DNAJA1 L3MBTL2 TNFRSF10B UGT3A1 NAT9 GART TNFRSF18 ENDOG LEPROTL1 CLCN1 TUSC2 VPS26C HERPUD1 SLC17A3 HRAS PRKAG1 LMAN2 CDK7 FBXO8 PTP4A1 ACYP1 NELFCD ARHGEF39 ISLR2 PPM1D HBEGF SAA1 FTSJ3 BIVM SERPINA6 ZNF202 SQLE COTL1 CYP3A4 PCCB BCL6 CYP19A1 BBS7 CDKN1A ROS1 ENTPD4 ACTA2 ZNF267 TAF12 PER2 EIF2AK1 NDP MYO1D CCPG1 C1S VWCE PTGR1 TECTA GADD45B CBR1 SLC7A11 VIM EGF MAPKAP1 CPED1 TPK1 CDKN1B POLH HOXD11 TCF20 VPS39 APOBEC3C GNG4 ZNF598 REV3L CHST4 ABCC5 TM9SF1 NSMCE4A TRABD RAB11FIP3 SLC45A4 NAPEPLD SRC CIZ1 RFX2 ENPP4 CNOT11 CLN8 NRP1 CERS6 DAAM2 RUSC1 SLC18A2 CENPO CYYR1 AMIGO3 BLTP3B COX4I1 SELE POC1B ANXA6 LETMD1 PCDHA11 PAICS HARS2 SPG21 ASAP1 IL1A ABCA13 TLE1 MAPKBP1 APOBEC3G TRIM38 VMA22 UBIAD1 AP3B2 IGSF22 TPD52L1 IFI6 TOP3A COMMD2 FZD1 GNB5 ZNF76 RNPS1 CALML3 DLC1 CASP9 VPS4B CUL7 CPNE7 YJU2B IER3 CHSY3 CCDC59 CYP1A1 EIF4ENIF1 POLR3D ZCCHC17 DNAJC11 COL2A1 PTPRT SLC22A6 GATA4 METTL5 RAPH1 ICAM1 SHLD2 RPRD1B CEP68 AFG3L2 NDUFAF6 NFE2L2 LRWD1 SELL MCEE TGDS SKP1 GPLD1 DENND2A CANT1 CYB561A3 IMP4 ARHGAP11B MAPK14 ANKRD53 UBXN7 AHR STAT3 ECT2 PKLR EAPP SMAP2 MYC STX5 WDR26 SLC25A42 SLC22A1 SNURF EPO RPS3A HSPE1 ALDH1A1 PLEKHF1 RAB4B GIT2 CASP3 DAP KATNAL1 MASTL VCAN IFIT3 CD14 ARMCX1 PPARD KBTBD7 RSAD2 APPL1 FPR2 COPG1 ZMYM5 ATF6 BMAL1 SLC35E1 TRMT2A HP MED31 UGT1A6 RIOX2 CISD1 C8B ADH4 UNG HMGCS2 PLA1A FMNL2 ZNF638 MMP10 INSR RBBP8 PSAT1 TAC1 ING5 UBR5 ACRBP KNDC1 PTK2 RALBP1 UGT1A3 H2BC3 UCK2 IFI27 COASY VPS25 RPAP3 RNF7 DUSP1 IL17RE TSN NIPAL2 PLD1 CLIC4 FKBP7 PILRA MAGT1 MTMR10 BBIP1 SUCNR1 HCFC2 SPRY4 AKR1C1 TACO1 MOB3A PIGP BCDIN3D IL1R2 CPLX1 FANCF RPL11 CARS2 CRTC2 UBLCP1 CACNB3 CC2D1B ERN1 ERP29 MTSS2 GPX2 HAT1 CYBA COMMD7 CR1L NSMCE2 SPTAN1 PI4KB ATOSA TMBIM4 MOSMO THBS1 HSPA1A HAPLN3 AP3S2 IL20RB TRAPPC1 PPP1R3F APOA4 ZNF33A YIF1B DNAJC6 CAPN10 TDO2 CCDC127 WDR59 DENND3 SETD3 GPR157 CHAC1 PIKFYVE CCDC152 HPGD PIGN FGF2 BTRC NUDCD2 HSPA8 CP CRADD SMYD4 DDN GUCY2D XBP1 MAP2K2 NTMT1 SPNS1 SYNC ID2 TMEM254 COX7A2L CCL11 RUNX2 RXYLT1 ATP13A3 TMEM41A AK1 CTBP2 EIF4H CXXC1 UBE2NL PCNA CYB5D2 OARD1 ANKMY2 TTLL11 PDIA3 ITFG1 DNAJC10 CCNE2 APOL3 CWC27 GGT7 POLR3GL PPBP OLFML2B SEC22A CEP41 PRDM10 CAT SASS6 INTS1 TRIM46 TSTD2 JOSD1 CREM ADAT3 NFKBIB EGR1 KIF2C FYB1 A1CF IGFBP3 KIF6 ACSL1 CABLES1 RC3H1 ZNRF3 OPCML POMK HK2 LBP EDA CCND2 CBLL1 NDFIP1 EME2 UGT1A7 EIF3F ESR1 RPS8 TEX261 NPY4R IGF1 NUBP1 DDX5 PLGRKT ITM2A AGT FAAP24 NRG4 OSGEP ATP1B2 CHP1 TRMT10A GTF2H4 MED10 NOP14 PRRC1 RNF41 MMP2 SELENON AIDA ITGB2 UBE2V1 CRH RBM6 DNAJC3 REX1BD DPH2 PFDN4 SPON1 FAXDC2 FANCB IL23A DNAJA3 TESK1 SDF2 EPHA6 ANKRD13A NDUFS5 H4C11 MTREX SLCO2A1 CDK5 BRD7 IPO13 CHKB DNMT1 CYP2E1 GATA6 WDR5B TJP1 RBBP4 RPS19 DDIT3 RTCB RRAS2 DNAJA4 SDHAF1 HAUS7 BTAF1 ARL2BP LONRF2 ADH1A AKAP10 RRM2 TLNRD1 PARP1 CASP1 THRB CAPN1 PMEL CAMSAP1 CDC50B GTF2H5 ELF3 RAD51 MSTO1 MYO1C AMIGO2 DDA1 NDUFB11 UBE3D IGFBP2 PTGS1 SREBF2 SACK1H PHLPP2 FOXO1 ECHS1 TMEM217 MDP1 CYP2C19 ZBTB41 SLC7A8 PAM16 LZIC RIDA USP40 CCNG2 FBXL14 KLHL22 BAZ2A PLPP3 P3H1 ABHD14A FASLG PPP2R5D RGCC SPOCD1 TUBA1C EPN2 CDIPT PLPPR2 PEX26 TLR2 ASH2L PDGFRB BAG2 TNFSF9 RMI1 FLII TBCC THRA GHR METTL22 CD84 L3MBTL1 PIGM PTGS2 ZNF430 GJA3 HSPA4L SLC25A34 PSMB1 DNAJC21 GXYLT1 SLC25A19 NCDN BBS5 CCNE1 DNAJC4 TTLL3 COL1A1 IRS1 CEP250 NEU2 SIN3A STARD9 CYB5A EIF4EBP1 BAX CLEC2B MMP28 CBX8 DCUN1D3 KIN EIF3A ADORA2B TRAPPC2L IYD SLC25A22 FANCE TOR1AIP1 SELP LRRC47 MED18 MMP14 CTH SERPINH1
Column: Table3.XLSX-Sheet1-Table_S3_Known_Therapeutic_Targets_in_Gouty_Arthritis
Caption: Click here for additional data file

Paper: PMC8121251
